Source: Rummagene, which extracts columns of genes from supplementary tables. Genes are given as human symbols even where the study used another organism, and not in the table's order.

Genes (470): SIPA1, TMX3, ARHGAP45, FMNL2, CBL, MEAK7, LUM, LTBP2, RAVER1, CD2, ZAP70, MICU2, F13A1, LAMB1, CFD, CTSC, ATP2A3, ITGA2, ANXA1, GPD1L, RIPOR1, GIMAP5, NCKAP1L, IFI16, EHBP1L1, LY75, ARHGAP9, WIPF1, RHOG, DCTD, LXN, BIN2, EPB41L3, RELB, OXCT1, STAT5A, STING1, PLXND1, SH3BP1, PDP1, PTGS1, SELENOM, IFITM3, OSBPL3, NFKBIE, THEMIS2, HLA-DRA, OLFML1, ENDOD1, FMOD, STX7, UNC13D, PPP1R9B, PALLD, GTF2F2, MOB1A, ABRACL, MYO1G, NBEAL2, RAB31, ENO2, MRC2, ARHGAP18, MCU, INPPL1, ARHGAP25, TMED3, SLC12A2, FHL3, ENTPD1, ACSS1, CLIC6, BCAT1, PPIC, CEP170, CBFB, ADPRH, HABP2, NRBP1, S100A11, GNG2, CASP1, SLC3A2, TAX1BP3, RAP2B, CASP4, PTPRJ, NGFR, ITM2B, MNDA, ACAP1, TIMP1, POSTN, TOR4A, IL4I1, DAB2, MLKL, GPC1, PAG1, UAP1L1, MFGE8, PRKCB, QSOX1, LYN, PALM, THBS1, DYNLT1, TJP3, ADO, PYCR1, PALD1, RGS10, ARHGEF6, OTULINL, ALOX5, CNN2, LPCAT2, LGALS9, ARAP1, STK10, TIA1, DCLK1, FKBP9, ASAP1, GRK2, COL12A1, CRIP1, CD48, DOCK10, BACC1, SRI, APOBEC3C, SKAP2, WDFY4, EMG1, LIMS1, IRF9, PLBD1, DPYSL3, GSTM2, RAC2, RASAL3, HLA-DMA, TAGLN, ARHGAP4, ENPP4, ALDH1L2, LCP2, ASNS, TPM4, TMSB10, PCOLCE, C1QA, GNPDA2, ABR, IQGAP1, FLNA, PTK7, LCP1, TES, PLXNC1, BTK, FKBP10, PGM2L1, PFKM, GIMAP7, TAP2, DOCK1, FHOD1, HLA-DPB1, CELF2, CD74, PUM3, TMEM87B, ADGRE5, HLA-DQA1, HDDC2, CD84, GOLM1, PACS1, MMP14, IFI30, GOLM2, TUBB3, LGALS3BP, TGFBRAP1, NADK, S100P, GPC4, PKN1, FBLIM1, PTPRCAP, IGFBP7, CAPG, SH3BGRL3, MAP7D1, SCRN1, P4HA2, MAP1B, RCSD1, PYCARD, AMPD3, CLDN1, ITGB5, LPXN, SERPINB9, PIK3CD, KCNAB2, FMNL1, ITPR1, EPB41L2, LRCH4, THBS2, DEF6, PRELP, CD47, CD180, C1QC, CYBB, PTPRE, DOCK11, NCEH1, CLIC2, C1QB, SELL, NRP1, PLBD2, KCTD12, LYZ, NIBAN1, EFEMP1, GPSM3, RAB22A, ADA2, PLEKHO2, VAV1, GLS, H1-3, CSK, PLOD2, COL14A1, PRKAR2B, KRT17, ITGA4, HKDC1, TGFB1, LNPEP, DBN1, TBXAS1, FCGR2B, SLFN5, ADA, GBP5, NCK2, KIF2A, UCHL1, AIF1, PIP4K2A, PKM, TIGAR, PRKCD, PPP3CB, CD38, DDX21, PFKP, FAP, ISYNA1, MATN2, HK1, CLN5, DOK2, PAPSS1, IGFBP3, FGL2, ELOVL1, SOD3, TRIM47, GRN, NXN, PARP4, SYNPO2, YBX3, SLC25A12, HCK, MMP9, ITGAX, ITGAV, MAL2, SH3BGRL, SEPTIN5, DOCK2, ITGAL, CPVL, TPPP3, TRIP10, S100B, FRMD8, VCAN, LAIR1, PLEK, VASP, SASH3, BGN, GMFG, SPART, NIBAN2, GIMAP1, HSPA12A, GMIP, ITGAM, TCIRG1, TANC1, GBP2, POGLUT3, ANKRD44, MSR1, LMCD1, TRAPPC4, CXorf38, NCF2, SAMD9, ELMO2, SRC, ALDH1A3, ISG20, TRPV2, VWA1, KRT19, SLC1A5, CORO7, ITGB2, BST1, PLCG2, LMOD1, HLA-DMB, MYO9B, SEPTIN8, PDLIM7, APOBEC3G, COL1A1, ATG16L1, STK4, PTPRC, MYOF, LTBP4, GNB4, CACNA2D1, DNAJC10, TNFAIP8, COL1A2, MYO5A, VNN2, GSN, DCK, APBB1IP, PARVG, IL18, SERPINF1, MYO1F, CD276, PARP14, HID1, APOBR, ADD3, SLC25A24, COTL1, TGFB1I1, CD200, FHL2, CARMIL1, CIB1, MPO, SEPTIN1, IMPDH1, RASSF2, PLTP, CCDC80, RABL6, SYK, FYB1, DPCD, MYO1E, CORO1A, IL16, PLXDC2, SPARC, ROBO1, MZB1, AKR1B1, TBC1D10C, DGKA, ARRB2, LTBP1, GSTP1, RNASEH2C, ARHGDIB, USP11, EMILIN1, BLVRA, INPP5D, RCN3, ANXA3, IKBKB, FERMT3, PDLIM3, EVL, DOCK8, CD3E, ASPN, PHLDB1, HK3, SAMHD1, KLC1, STAB1, RIN3, LSP1, P2RX4, CD163L1, FBLN2, CRLF3, FABP5, LMNB2, CTBP2, SOAT1, GLIPR2, ENG, PROCR, BAG3, HMCN1, PML, TEP1, TNC, HCLS1, LGALS3, MX1, HLA-DQB1, PPP1R18, LRCH1, CNN1, MICAL1, TPM2, DCN, RENBP, NCF4, MICALL2, S100A4, AEBP1, FNBP1, INPP4A, STXBP2, WAS, LAMA2, PREX1, SPECC1, GUCY1A1, CRELD2, PTGIS, RBPJ, ISLR, ARHGAP30, GIMAP4, THY1, UNC93B1, PTPN6, KXD1, AACS, CD44, LDHB, PLCB2, RAB34
Column: pnas.2215744120.sd02.xlsx-478_cox_HR_drug-SYMBOL
Caption: Dataset S02 (XLSX)  Click here for additional data file

Genes (37): DSP, CASP14, HSPA5, TUBB, DCD, PDIA4, PKP1, DSC1, TGM3, CALML5, CTTN, KPLCE, AZGP1, HRNR, KRT8, DSG1, KRT17, EEF2, NHS, HSPD1, CCNB3, ARG1, JUP, KRT19, NCCRP1, FLG2, RIOK2, CALD1, UTS2, HNRNPA2B1, ALB, KPRP, SBSN, KRT78, ZNF532, CFAP210, KRT80
Column: pnas.2215744120.sd04.xlsx-Sheet2-Gene_names
Caption: Dataset S04 (XLSX)  Click here for additional data file

Paper: PMC10629575
